Gene lists read by software from the paper's tables and supplementary files (Rummagene). Names were converted to human gene symbols, whatever the organism studied; row order is not kept.

Genes (13): CCL11 CCL17 CCL2 CCL20 CCL22 CCL3 CCL4 CCL5 CXCL1 CXCL10 CXCL13 CXCL5 CXCL9
Column: 41467_2024_53659_MOESM7_ESM.xlsx-SupplemantaryFigure4-Sup_Fig_4b_Quantification_of_inflammatory_chemokines_in_liver_metastasis_and_nearby_normal_tissues

Paper: PMC11522483
